Gene lists read by software from the paper's tables and supplementary files (Rummagene). Names were converted to human gene symbols, whatever the organism studied; row order is not kept.

Genes (51): ARID1A, BCL2, BCL3, BCL6, CASP8, CD74, CD79B, CIC, CIITA, EP300, ETV6, FLT3, GATA3, HMGA1, HMGA2, IKZF1, IL21R, IRF4, ITK, JAK1, JAK3, KDM6A, MAP2K4, MLLT6, MUC1, MYB, MYCN, NCOA1, NOTCH1, NSD1, NT5C2, NTRK3, NUMA1, NUP214, P2RY8, SEPTIN6, SF3B1, SH3GL1, STAT3, SUFU, TAL1, TCL1A, TENT5C, TFRC, THRAP3, TMPRSS2, TNFRSF14, TNFRSF17, TPR, WAS, YWHAE
Column: pone.0166185.s005.xlsx-Sheet1-Supplementary_Table_2_mRNA_expression_of_known_cancer_genes_significantly_correlates_with_pSTAT3_Y705_protein_expression
Caption: cancer genes for which mRNA expression significantly correlated with pSTAT3(Y705) expression in HNSCC tumors (**S2 Table**)  mRNA expression of known cancer genes significantly correlates with pSTAT3(Y705) protein expression.Genes are listed in order of descending rho value. Upregulation or downregulation for each indicated gene denotes the percentage of tumors with mRNA expression greater or less than two standard deviations from the mean (Z-score), respectively. Bars indicate relative up/downregulation frequency across genes.(XLSX)  Click here for additional data file

Genes (1213): AAGAB, ABCA1, ABCA3, ABCA8, ABCA9, ABCB1, ABCD2, ABHD16A, ABI3, ACD, ACKR1, ACOX3, ACSL5, ADAM28, ADAMTS8, ADAMTSL3, ADAR, ADCY4, ADCY5, ADCY9, ADGRE2, ADGRG5, ADRB1, ADSS1, AGAP2, AGBL3, AGFG2, AHSA1, AKAP5, AKNA, ALAD, ALAS1, ALDH3B1, ALDH5A1, ALKBH5, ALOX5, ALPK1, ALX3, AMIGO2, AMN1, AMOT, AMY2B, ANGPT2, ANKMY1, ANKRD24, ANKRD44, ANKRD55, ANXA2, ANXA5, AOAH, APBB1IP, APBB3, APLN, APOBR, APOL2, APOL3, APOL4, APOL6, AQP1, AREG, ARF4, ARG2, ARHGAP15, ARHGAP26, ARHGAP30, ARHGAP4, ARHGAP9, ARHGEF10L, ARHGEF6, ARID1A, ARID1B, ARID3A, ARID5B, ARRB1, ARRDC3, ARRDC5, ARSD, ARSJ, ARTN, ASB16, ASH1L, ASRGL1, ATF7IP2, ATG4C, ATOH8, ATP2A3, ATP6V0E2, ATP8A1, ATP8B1, ATP9A, ATXN7L1, AVIL, AVPR2, B3GAT1, B3GNT5, B9D1, BANF1, BANK1, BATF, BCAS1, BCL2, BCL2L11, BCL2L14, BCL2L15, BCL3, BCL6, BDKRB1, BFAR, BHLHE22, BICRA, BIN2, BLK, BLNK, BMPR2, BNIP3, BRD8, BTAF1, BTBD8, BTN3A1, BTN3A3, BTNL9, C1QBP, C2CD4B, C4A, CA9, CABYR, CACHD1, CACNA2D4, CACNB2, CALB2, CALCOCO1, CAMSAP1, CAPRIN2, CARD9, CARF, CARMIL2, CASP10, CASP2, CASP7, CASP8, CASZ1, CBLN3, CBX7, CCBE1, CCDC125, CCDC146, CCDC43, CCDC59, CCDC69, CCDC86, CCL14, CCL19, CCL22, CCNQ, CCR2, CCR5, CCR6, CCR7, CCR8, CCT8, CD101, CD160, CD1A, CD1B, CD1C, CD1E, CD2, CD200R1, CD22, CD276, CD320, CD3E, CD3G, CD40LG, CD5, CD6, CD7, CD74, CD79B, CD8B, CD96, CD99L2, CDC34, CDC42SE2, CDH13, CDH17, CDH2, CDK11A, CDK8, CDR2, CDR2L, CEACAM1, CECR2, CELSR2, CENPC, CEP162, CFAP184, CFAP251, CFAP36, CFB, CFDP1, CFI, CFLAR, CFP, CHDH, CHI3L2, CHORDC1, CHST8, CIAO2B, CIC, CIITA, CINP, CISD2, CISD3, CISH, CLCN4, CLEC10A, CLEC3B, CLIC5, CNOT6L, CNTN1, CNTN4, COPS2, COQ8A, CORO1A, CORO1C, COX11, CPEB3, CPLANE2, CPNE5, CPT2, CROT, CRTAC1, CSF1, CSF1R, CSF2RA, CSF2RB, CSNK2A2, CSTF2T, CTC1, CTDSP1, CTDSP2, CTNNAL1, CUL9, CUX2, CX3CR1, CXCL17, CXCL5, CXCR3, CXCR5, CXCR6, CYB561D1, CYFIP2, CYP20A1, CYP21A2, CYP4X1, CYSLTR1, CYTH1, DAD1, DCLRE1C, DDIT4, DDX42, DDX46, DENND1C, DENND2B, DENR, DEPDC7, DEPTOR, DGCR8, DHH, DHRS4, DHRS4L2, DLG5, DLX1, DLX2, DMXL1, DNAH1, DNAJA2, DNAJB1, DNPEP, DOC2B, DOCK1, DOCK10, DOCK2, DOCK8, DOK2, DOP1A, DPCD, DPF1, DPYD, DRP2, DTD1, DTNBP1, DTX2, DTX3L, DUOX2, DUOXA2, DUSP14, DUSP28, DZIP1, E2F2, E2F8, EAF1, EBF4, EBI3, ECE2, EEF1E1, EFNB2, EHF, EHMT1, EIF1, EIF1B, EIF2B2, EIF3J, EIF4A1, EIF4E, EIF4E3, EIF4EBP1, EIF5A, EIF5AL1, ELF3, EML3, EMP2, ENO2, EP300, EPAS1, EPC1, EPHA10, ERBIN, ERCC1, EREG, ERGIC2, ERMAP, ERRFI1, ESD, ESM1, ESR1, ETV6, ETV7, EXOC3L4, EXOSC7, EYA2, EZH1, F5, F8, FAIM2, FAM107A, FAM110D, FAM13B, FAM171A1, FAM184A, FAM20A, FAM216A, FAM53B, FAM78A, FASLG, FASTKD4, FBXL2, FBXW2, FCER1A, FCGBP, FCHSD2, FCMR, FCRL6, FEZ1, FGD2, FGD3, FGF12, FGF5, FGFBP1, FGL2, FIGNL2, FITM1, FKBP10, FKBP14, FKBP1A, FKBP1B, FLOT2, FLT3, FLT3LG, FMO2, FOSL1, FOXD1, FOXK1, FOXP3, FRAT1, FRZB, FST, FTH1, FTSJ1, FUT2, FUT6, FUT7, FYB1, FZD5, GAB3, GADD45GIP1, GAPDH, GAPT, GASK1A, GATA3, GATM, GBF1, GBP2, GBP3, GBP4, GCSH, GEMIN7, GFI1, GFRA1, GFRA2, GGTA1, GHRL, GIGYF2, GIMAP1, GIMAP7, GIT2, GJA5, GLI1, GLI3, GNB5, GNG7, GNPNAT1, GOLGA1, GPA33, GPATCH1, GPD1L, GPIHBP1, GPR132, GPR17, GPR174, GPR18, GPR35, GPR37, GPR55, GPR82, GPRASP1, GPRIN3, GRHL2, GRIN2C, GRIN3A, GRPEL2, GSDMB, GSTK1, GSTO1, GTF2E2, GTF2F2, GTF3C3, GZMM, H1-3, H1-4, H1-5, H2AC16, H2AC17, H2AC8, H2AJ, H2BC17, H2BC9, H3C12, H3C3, H3C4, H3C8, H6PD, HAAO, HAS2, HDAC4, HEATR5B, HELB, HHAT, HIF1AN, HIVEP1, HMGA1, HMGA2, HNRNPC, HS6ST1, HSDL1, HSP90AA1, HSPA13, HSPH1, HUNK, HUS1, HVCN1, HYAL3, HYCC2, ICA1, IDO1, IER5L, IFNAR2, IFNGR1, IFT172, IGF1, IGF2BP2, IGFL2, IGFLR1, IGIP, IKBKB, IKZF1, IKZF2, IKZF3, IKZF4, IL10RA, IL11, IL12RB2, IL15RA, IL16, IL17RA, IL21R, IL22RA2, IL2RB, IL2RG, IL34, IL7, INO80D, INPP1, INPP5B, INPP5D, INTS13, IPCEF1, IQCN, IQSEC1, IRAG2, IRF1, IRF4, IRX6, ITGB2, ITGB7, ITK, ITPRIPL2, ITSN2, JADE2, JAK1, JAK3, JAKMIP1, JAML, JCHAIN, KANK3, KATNAL2, KCMF1, KCND3, KCNJ10, KCNK1, KCNK17, KCNN1, KCTD18, KDELR1, KDELR2, KDM3B, KDM4A, KDM6A, KIAA1217, KIF12, KIF21B, KIF26A, KIR2DL4, KL, KLC3, KLHDC1, KLHL27, KLLN, KLRB1, KLRK1, L3MBTL2, LAIR2, LAP3, LAX1, LCN2, LENG8, LFNG, LGALS2, LILRA1, LILRA4, LIPE, LITAF, LOC728743, LONRF2, LOXL2, LPAR6, LRG1, LRP12, LRRC14, LRRC28, LRRC59, LSM12, LTA, LTB, LY6G5B, LY75, MAGED1, MAML1, MAN1C1, MANBA, MAOB, MAP1LC3C, MAP2, MAP2K3, MAP2K4, MAP3K1, MAP3K5, MAP3K8, MAP4K1, MAPK6, MAPKAPK2, MARF1, MASP2, MAST3, MAST4, MED22, MFSD2A, MFSD2B, MGAT3, MIA3, MIGA2, MILR1, MIMS1, MIX23, MKLN1, MLLT6, MLST8, MMAA, MMP25, MNAT1, MORF4L2, MORN1, MPEG1, MPZ, MRPL10, MRPL17, MRPL21, MRPL32, MRPL45, MRPL46, MRPL52, MRPS23, MRPS24, MRPS35, MRTFB, MTFP1, MTHFR, MTMR3, MUC1, MUC20, MUC4, MVD, MYB, MYCN, MYH7B, MYO1F, MYRIP, N4BP2L1, NAAA, NADK, NAE1, NAIP, NAPEPLD, NAPG, NBPF10, NCF1, NCKAP1L, NCKIPSD, NCOA1, NCOA7, NCR3, NDRG2, NDST2, NDUFA11, NEFL, NEU1, NEURL1B, NFAM1, NFIA, NFKBID, NFKBIZ, NFYC, NHEJ1, NIPSNAP3B, NLRC3, NLRP6, NME1, NME2, NME9, NOD1, NOP10, NOTCH1, NPTN, NR3C2, NRIP2, NSD1, NT5C2, NTN4, NTRK3, NUB1, NUFIP1, NUMA1, NUP214, NUP37, NYNRIN, ODC1, OGA, OSR1, OSTC, OTULINL, OXER1, OXSM, P2RX7, P2RY12, P2RY13, P2RY14, P2RY6, P2RY8, P4HA1, PABIR3, PACC1, PALM, PAOX, PARM1, PARP15, PARVG, PASK, PAWR, PCBD2, PCDHGA3, PCGF5, PCNT, PDF, PDGFC, PDPK1, PDZK1IP1, PER2, PEX1, PEX11A, PFDN4, PFN1, PFN2, PGF, PGK1, PGM5, PHACTR4, PHB1, PHF10, PHF21A, PHF23, PHLDA1, PHYKPL, PI4KA, PIK3C2B, PIK3CG, PIK3IP1, PIK3R3, PIK3R6, PITPNM2, PITX1, PLAAT4, PLAC8, PLCB2, PLCL1, PLCL2, PLD4, PLEK2, PLEKHB1, PLEKHM3, PLIN4, PLIN5, PLPP1, PLPP3, PLSCR4, PNPLA7, POGLUT2, POLD2, POLN, POLR1D, POLR2C, POLR2E, POLR2F, POLR3GL, PPIA, PPIB, PPP1R12B, PPP1R16B, PRAM1, PRDM2, PRDM6, PREX1, PRICKLE4, PRIMA1, PRKAR2B, PRKCB, PRND, PROCR, PRPSAP2, PRX, PSCA, PSMA7, PSMB5, PSMB6, PSMD12, PSMD7, PTGDS, PTHLH, PTPN18, PTPN2, PTPRCAP, PTPRF, PTPRN, PTPRN2, PTRH2, PTS, PVRIG, PWP1, PXMP4, PYHIN1, QRICH2, RAB19, RAB27A, RAB32, RAB34, RAB37, RAB3B, RAB4B, RAI2, RALA, RALGAPA2, RAMP3, RANGRF, RAPH1, RARRES1, RASA4, RASAL3, RASGEF1B, RASSF10, RASSF2, RASSF5, RBM12B, RBM43, RBM47, RBP5, RDH10, RERE, RETREG2, RETREG3, RFX1, RFX5, RGS5, RHBDD1, RHD, RIPK1, RNASE2, RNASEL, RNF181, RNF213, RNF8, RNMT, RNPC3, RNPEPL1, ROMO1, RORC, RP1L1, RP9, RPF2, RPL19, RPL23, RPL23A, RPL26, RPL27, RPL29, RPL36, RPL38, RPS17, RPS21, RPS26, RSBN1L, RSL24D1, RTN1, RTP4, RUFY3, RUFY4, RUVBL2, S100B, SAA2, SACK1E, SAMD9L, SAP30L, SARM1, SASH3, SAT2, SCHIP1, SCIMP, SCNN1B, SCOC, SCUBE1, SCYL3, SEC13, SEC16A, SEC61G, SEH1L, SELENBP1, SELP, SEMA3G, SEMA5B, SERF2, SERPINA3, SERPINB4, SERPINB9, SERPINH1, SERTAD4, SESN1, SETD1B, SF3B1, SH2D3C, SH2D5, SH3BP2, SH3GL1, SHE, SHROOM1, SIDT1, SKAP1, SKI, SLAMF1, SLAMF6, SLAMF9, SLC12A3, SLC20A1, SLC25A44, SLC25A45, SLC27A2, SLC2A4, SLC35A4, SLC35E2B, SLC35F1, SLC39A14, SLC3A2, SLC46A2, SLC48A1, SLC5A10, SLC60A1, SLC66A3, SLC71A2, SLC7A11, SLC7A5, SLC7A8, SLC8B1, SLC9A8, SLCO4A1, SLF2, SLIRP, SLIT1, SMC3, SMOX, SMPDL3B, SMS, SNAI3, SNAPC4, SNRPB, SNRPD2, SNX20, SNX22, SOS1, SOWAHD, SOX10, SP1, SP140, SP140L, SPATS2, SPI1, SPN, SPNS3, SPRY4, SPRYD7, SPTAN1, SRP14, SRRM2, SRSF9, SSBP3, ST6GAL1, ST6GALNAC6, STAB1, STAT3, STAT5A, STC2, STK11IP, STK17B, STRA6, STRAP, STS, STX1B, STX3, SUFU, SUPT3H, SUSD3, SUSD6, SV2B, SVIL, SWI5, SYNE2, SYNJ1, SYNPO, SYT15, SZT2, TACR1, TACSTD2, TAF1D, TAGAP, TAL1, TAOK2, TAPT1, TASOR2, TBC1D10C, TBC1D8, TBPL1, TBX21, TCEANC, TCL1A, TDG, TDRD10, TDRKH, TENT5C, TESK2, TFCP2, TFRC, TGM4, THRAP3, TIFAB, TIMM13, TIMM8B, TIMM9, TIPE2, TJP2, TJP3, TLE2, TLR10, TLR3, TLR5, TLR7, TLR9, TM4SF1, TMBIM4, TMC5, TMCO4, TMED3, TMEM11, TMEM121B, TMEM127, TMEM158, TMEM175, TMEM38A, TMEM63A, TMEM71, TMEM9B, TMIGD2, TMPRSS2, TMPRSS3, TMT1A, TNFRSF12A, TNFRSF14, TNFRSF17, TNFRSF8, TNFSF10, TNFSF15, TNXB, TOMM34, TOMM5, TP53INP1, TPCN1, TPI1, TPO, TPR, TRAF3IP3, TRAF5, TRANK1, TRAPPC10, TRAPPC12, TRAPPC2L, TRAPPC5, TRIL, TRIM14, TRIM26, TRIM41, TRIM66, TRIM8, TRMT11, TRMT112, TRMT9B, TSPAN32, TSPOAP1, TSSK4, TSTD2, TTBK1, TTC7A, TTLL3, TUBGCP6, TWSG1, TXLNA, TXNIP, TYW5, UBASH3A, UBD, UBE2E1, UBL5, UBN2, UBTF, UCP2, UFM1, UNC45A, UPP1, UQCR11, USF1, USP20, USP33, USP49, UTP18, VAPA, VAV1, VENTX, VPREB3, VPS45, VPS50, VWA5A, WAS, WASHC2A, WASHC2C, WDFY2, WDFY4, WDR11, WDR37, WDR54, WDR7, WDTC1, WNT5A, XIAP, XKR9, XRN1, YARS2, YIF1A, YIPF2, YKT6, YPEL1, YPEL3, YTHDC2, YWHAE, ZAP70, ZBED2, ZBTB3, ZBTB40, ZBTB42, ZC3H12A, ZC3H12D, ZC3H4, ZC3H7A, ZC3H7B, ZC3HAV1, ZCWPW1, ZER1, ZFAT, ZFP14, ZFYVE27, ZMAT1, ZMIZ2, ZMYM6, ZMYND15, ZNF101, ZNF107, ZNF142, ZNF169, ZNF175, ZNF181, ZNF253, ZNF286A, ZNF302, ZNF33A, ZNF33B, ZNF347, ZNF365, ZNF382, ZNF396, ZNF407, ZNF43, ZNF438, ZNF441, ZNF490, ZNF525, ZNF540, ZNF546, ZNF552, ZNF564, ZNF565, ZNF578, ZNF599, ZNF611, ZNF619, ZNF646, ZNF658, ZNF671, ZNF672, ZNF683, ZNF701, ZNF718, ZNF76, ZNF763, ZNF764, ZNF776, ZNF782, ZNF79, ZNF804A, ZNF808, ZNF816, ZNF831, ZNF836, ZNF843, ZNF862, ZNF92, ZNFX1, ZNRD2, ZSCAN20, ZZEF1
Column: pone.0166185.s004.xlsx-Supp_1-Supplementary_Table_1_mRNA_expression_correlates_with_STAT3_phosphorylation_for_1279_genes
Caption: found to significantly correlate with pSTAT3(Y705) protein expression (q < 0.1) (Fig 2 and **S1 Table**)  mRNA expression correlates with STAT3 phosphorylation for 1279 genes.(XLSX)  Click here for additional data file

Paper: PMC5113908
